Source: Rummagene, which extracts columns of genes from supplementary tables. Genes are given as human symbols even where the study used another organism, and not in the table's order.

Genes (85): AKT2 ANTXR1 AQP4 BICC1 BMERB1 BMP15 BSG CCK CD248 CD81 CDC42 CDH1 CDKN2B CFH DCN DND1 EGR1 EGR2 EMSY ERBB3 ERN1 ETV4 FAS FKBP10 FN1 FOXO1 FOXO3 FST GNRH2 GSR HMOX1 HPSE HSD17B7 IFT38 IGF2 IL16 JAG2 JUN KLF11 KRAS LAMC2 LAPTM4B LPAR2 LSM14A LUM MAPK14 MEIS1 MMP14 MSH2 MTOR NR0B1 P2RX7 PANX1 PDCD10 PDE4D PEX5 PGR PGRMC1 PHB1 PKD2 PODXL PRF1 PRLR PSMC3IP PTEN PTGES3 PTK7 RGS19 ROR2 RPL10 RPL36 SAFB SCARB1 SGK1 SLC24A1 SMAD3 SPARCL1 SSR1 TGFBR3 TLR3 TWIST1 TYRO3 VEGFC WDR5 ZFPM2
Column: 41598_2022_13695_MOESM1_ESM.xlsx-Abbrev_Fig_S5-Name
Caption: Differentially expressed gene lists with log2 fold changes and P-values are provided in the **Supplementary Data**  Supplementary Information 1

Genes (15): BRD2 CREB1 DRD2 ESR1 ESR2 FAS FASLG FGF2 GNAI3 GNAS POU1F1 PREB PRL TGFB1 TGFB3
Column: 41598_2022_13695_MOESM1_ESM.xlsx-Abbrev_Fig_S6-Name
Caption: Differentially expressed gene lists with log2 fold changes and P-values are provided in the **Supplementary Data**  Supplementary Information 1

Paper: PMC9177834
